Paper: PMC11079464 (part 1 of 2)
Source: Rummagene, which extracts columns of genes from supplementary tables. Genes are given as human symbols even where the study used another organism, and not in the table's order.

Column: mmc2.xls-Supplementary_File_1-gene_id
Genes (1451): AAGAB AARS1 ABCA1 ABCA10 ABCA12 ABCA5 ABCB8 ABCD3 ABHD11 ABHD4 ABHD5 ABTB2 ACER2 ACKR3 ACTA2 ACTL6A ACVR1B ADD2 ADGRA2 ADGRE5 ADGRG5 ADH6 ADM2 AEN AGRN AHNAK AKAP9 ALDH16A1 ALDH9A1 ALG8 ALMS1 ALOX5AP ALYREF ANAPC7 ANK1 ANKRA2 ANKRD29 ANKRD33B ANKRD37 ANLN ANO3 ANP32B ANP32E ANXA4 AP4B1 AP4M1 APAF1 APELA APLP1 APOBEC3B APOBEC3C APOL6 ARAP1 ARHGAP11A ARHGAP19 ARHGAP5 ARHGAP9 ARHGDIB ARHGEF39 ARHGEF6 ARL10 ARL13B ARL6IP5 ARMC9 ARPC5L ARRB2 ARRDC3 ASAH1 ASCC3 ASF1B ASH2L ASMTL ASPM ASTN2 ATAD2 ATAD3A ATAD5 ATAT1 ATG2A ATOSA ATP2A3 ATP2C2 ATP6V0D2 ATP6V1A ATP7A ATP7B ATP8B4 ATXN3 ATXN7L1 AUNIP AURKA AURKB AXL B3GNT2 B3GNT7 BACE2 BANF1 BARD1 BATF BAX BAZ1B BBC3 BBS2 BCAR1 BCAS4 BCL2 BCL2L12 BCLAF1P2 BCOR BFSP2 BHLHE22 BHLHE40 BICDL1 BIRC5 BLM BLNK BLVRB BORA BRCA1 BRCA2 BRI3BP BRICD5 BRIP1 BTBD19 BTBD9 BTG2 BTNL9 BUB1 BUB1B BUD13 C10orf90 C12orf75 C18orf54 C1QTNF1 C1orf198 C21orf58 C4orf46 C5AR1 C6orf136 C9orf40 CA13 CA14 CAB39L CABLES2 CABYR CACNA1A CACYBP CALCOCO1 CALHM1 CALHM2 CALM1 CAMK2A CAPN3 CAPN5 CARD14 CARMIL3 CASP10 CASP2 CASP8AP2 CBLB CBLN3 CBX1 CBX2 CCDC15 CCDC150 CCDC171 CCDC18 CCDC187 CCDC194 CCDC34 CCDC77 CCDC90B CCNA2 CCNB1 CCNB2 CCND1 CCNE1 CCNE2 CCNF CCNG1 CCNG2 CCNQ CCR1 CCR7 CCS CCSAP CCT6A CD226 CD244 CD274 CD40 CD48 CD55 CD6 CD70 CD80 CD82 CDC20 CDC25A CDC25B CDC25C CDC45 CDC50A CDC6 CDC7 CDCA2 CDCA3 CDCA5 CDCA7 CDCA8 CDK1 CDK11B CDK2 CDK2AP2 CDK5RAP2 CDKN1A CDKN2AIP CDKN2C CDKN3 CDR2 CDT1 CEACAM1 CELSR1 CEND1 CENPA CENPE CENPF CENPH CENPI CENPK CENPL CENPM CENPN CENPO CENPP CENPQ CENPU CENPW CENPX CEP128 CEP135 CEP152 CEP170B CEP41 CEP55 CEP63 CEP68 CEP72 CEP78 CEP85 CEP97 CERK CES2 CES4A CETP CFL1 CGN CHAC2 CHAF1A CHAF1B CHD9NB CHEK1 CHEK2 CHIC1 CHLSN CHST14 CHST2 CHTF18 CHUK CIMAP1C CIP2A CIT CITED2 CKAP2L CKS1B CKS2 CLBA1 CLCA2 CLEC7A CLGN CLN5 CLN8 CLSPN CNNM2 CNOT9 CNTRL COL24A1 COL4A5 COPS3 COQ2 COQ8A CORO1A COX16 CPAP CPEB4 CREBRF CRELD2 CSF1 CSNK1G1 CST3 CTCF CTIF CTNNAL1 CTPS1 CTSS CTTN CTXN1 CXCR3 CYP4F11 CYP4F12 CYP4F2 CYP4F3 CYTH3 CYTH4 DAB2IP DARS2 DBF4 DBF4B DCK DCLRE1B DCTPP1 DDB2 DDIAS DDR1 DDX11 DDX20 DDX39A DDX46 DDX5 DEK DENND6B DEPDC1 DEPDC1B DERA DGCR8 DHFR DHRS3 DIAPH1 DIAPH3 DLGAP5 DLL1 DMC1 DNA2 DNAH7 DNAI3 DNAJB11 DNAJC18 DNAJC9 DNMT1 DNMT3B DOCK10 DOCK4 DOCK6 DOK1 DOLPP1 DONSON DPH1 DQX1 DRAM1 DRAXIN DSC3 DSCC1 DSN1 DTL DTX4 DTYMK DUSP1 DUSP13B DUSP15 DUSP3 DUT DYNLL2 DYRK1B E2F1 E2F2 E2F8 EAF2 EBI3 EBP ECT2 EDA2R EEF2KMT EEIG1 EFNB1 EGLN2 EGR1 EIF4A3 EME1 EML6 ENDOD1 ENPP4 ENTREP2 EOMES EPAS1 EPB41L2 EPG5 EPHA10 EPN2 EPOP EPS8L2 ERCC6L ERI1 ERP29 ESCO2 ESPL1 ESR1 ESRRB ETS1 ETS2 EXO1 EXOG EXOSC8 EXOSC9 EZH2 F2RL3 F5 FAAP24 FABP5 FADS1 FADS3 FAIM FAM111A FAM111B FAM167A FAM185A FAM222A FAM78B FANCA FANCB FANCC FANCD2 FANCE FANCG FANCI FANCM FBXL13 FBXO2 FBXO22 FBXO27 FBXO32 FBXO4 FBXO43 FBXO44 FBXO5 FCGR2B FCMR FCRL4 FDXR FEN1 FEZ2 FGD2 FGD6 FH FHL2 FHOD1 FIG4 FIGNL1 FILIP1 FIRRM FLAD1 FLCN FMOD FNIP2 FOSL1 FOXM1 FOXN3 FRG1 FRMPD2 FUCA1 FUS FUT8 FXYD5 FZD1 GABBR2 GADD45A GALNT2 GAMT GARRE1 GASK1B GCA GCH1 GCLM GDF15 GDPD5 GEM GGCT GGH GGT1 GINS1 GINS2 GINS3 GINS4 GJA3 GJC1 GLA GM2A GMDS GMPPB GMPS GNB4 GNG2 GNPTAB GNRH1 GNS GOLIM4 GPATCH2L GPCPD1 GPR153 GPR183 GPR55 GPRIN1 GPSM1 GPSM2 GPX3 GRIN2C GRM5 GRN GSN GSTCD GTSE1 GUSB H1-0 H1-2 H2AC20 H2AC6 H2AX H2AZ1 H2AZ2 H2BC12 H2BC5 H2BC9 H4C9 HACD3 HASPIN HAT1 HAUS1 HAUS5 HAUS8 HBP1 HCK HDAC11 HELB HELLS HELZ HEMK1 HGH1 HHATL HHEX HIC1 HIRIP3 HJURP HLA-DOA HMBS HMGA1 HMGB1 HMGB2 HMGB3 HMGN5 HMGXB4 HMMR HMSD HNRNPA2B1 HNRNPAB HNRNPD HNRNPDL HNRNPUL2 HOMER2 HOXB9 HPRT1 HRAS HRH4 HROB HSDL2 HSP90AA1 HSPA4L HSPA8 HSPG2 HTATSF1 ICAM1 IDE IDH1 IDH2 IFI30 IFIH1 IFIT2 IGDCC4 IGSF3 IGSF9B IKBIP IKZF5 IL10RA IL16 IL22RA1 IL2RB IL7 ILDR2 ILF2 IMPA2 INCENP ING2 INPP4B INTU IQCB1 IQGAP3 ISCU ITGA1 ITGA3 ITGAE ITGAL ITGAM ITGB3BP ITGB7 ITPKC ITPR1 ITPRIPL2 IVNS1ABP JMY KATNA1 KCNC4 KCNJ3 KCNK12 KCP KCTD1 KCTD11 KDM5B KIF11 KIF14 KIF15 KIF18A KIF18B KIF20A KIF20B KIF21B KIF22 KIF23 KIF24 KIF2C KIF4A KIF5A KIFC1 KLHL24 KLHL30 KLHL4 KLHL6 KLK1 KLK2 KLLN KMT5A KNL1 KNOP1 KNSTRN KNTC1 KPNA2 KPNB1 KRT17 LAMP3 LAMP5 LATS2 LBR LCAT LCE1E LCE1F LCK LCN15 LDLRAD4 LGALS1 LGALS3 LGALS9 LGALS9B LGALS9C LGI4 LGMN LIF LIG1 LIN52 LIN54 LIN7A LIN9 LMBR1L LMNB1 LMO7 LMTK1 LNX1 LOC128125822 LPAR5 LPIN3 LPP LRCH2 LRG1 LRP1 LRP8 LRPAP1 LRR1 LRRC20 LRRC59 LRRC8D LRRCC1 LRRFIP2 LSM3 LSM4 LSM5 LSP1 LTV1 LURAP1L LY9 LYAR LYSMD4 LYST MAB21L3 MACO1 MAD2L1 MAGED2 MAGOHB MAMDC4 MAN2B1 MANF MAP3K12 MAPRE3 MARCHF8 MARS1 MASTL MBNL2 MBTD1 MCM10 MCM2 MCM3 MCM4 MCM5 MCM6 MCM7 MCM8 MCM9 MCMBP MDC1 MDM2 MEIOC MELK METTL8 MEX3A MIB2 MICALL2 MIF4GD MIS12 MIS18A MIS18BP1 MKI67 MKNK2 MLH1 MLKL MMP11 MMS22L MND1 MOB3B MOSPD1 MPV17L2 MR1 MRPL11 MSH2 MSH5 MSH6 MSTO1 MT1X MTBP MTFR2 MTHFD1 MTHFD1L MTURN MUC2 MUC5AC MUTYH MVB12B MVP MXD1 MXI1 MYB MYBL1 MYBL2 MYC MYCL MYO19 MZB1 NAALADL2 NABP2 NADSYN1 NASP NATD1 NBPF1 NBPF3 NCAPD2 NCAPD3 NCAPG NCAPG2 NCAPH NCAPH2 NCKAP5L NCOA3 NCR2 NCR3LG1 NDC1 NDC80 NDFIP1 NDOR1 NDRG1 NECTIN4 NEDD4 NEIL3 NEK2 NEK6 NEMP1 NEMP2 NEXN NFAM1 NFAT5 NFKBIE NFYB NGFR NID1 NIF3L1 NIM1K NINL NIPAL3 NOD1 NOSTRIN NOTCH1 NPAS1 NPC1 NPM3 NQO1 NR1D1 NR2F1 NR2F2 NRG2 NRGN NRIP1 NRM NRXN3 NSD2 NSMCE4A NT5DC2 NTN1 NTPCR NUCB2 NUDC NUDT1 NUDT14 NUDT16 NUF2 NUP107 NUP35 NUP37 NUP50 NUP62CL NUP85 NUP93 NUSAP1 OAS1 ODF2 OGA OGDHL OIP5 OR2B6 ORAI3 ORC1 ORC6 OSBPL11 OSBPL1A OXCT1 P2RX7 PABIR2 PAPLN PAQR4 PARP1 PARP10 PARP2 PARPBP PAXX PBK PCDHGA5 PCDHGB3 PCGF6 PCLAF PCLO PCNA PCNX1 PCNX2 PCYT2 PDCD1LG2 PDGFD PDIA3 PELI2 PFKM PFN1 PGAM5 PGAP1 PGD PGF PGP PHACTR1 PHF19 PHF5A PHGDH PHLDA3 PHLDB3 PHTF2 PIDD1 PIF1 PIGK PIK3IP1 PIK3R3 PIM2 PIMREG PIR PITHD1 PKIA PKMYT1 PKNOX1 PKP4 PLA1A PLAU PLCD3 PLCXD1 PLD3 PLD6 PLEKHA6 PLEKHA7 PLEKHB1 PLEKHG5 PLEKHH1 PLEKHO1 PLIN4 PLK1 PLK3 PLK4 PLP2 PLXNA1 PLXNA3 PLXNB2 PLXNB3 PLXNC1 PMAIP1 PNLIPRP3 POC1A PODXL POGLUT3 POLA1 POLA2 POLD1 POLD3 POLE POLE2 POLE3 POLH POLQ POLR3G POLR3K PORCN PPARA PPARGC1A PPDPF PPEF1 PPFIBP1 PPIH PPIL1 PPL PPM1D PPM1G PPME1 PPP1R18 PPP2R1B PPP2R3B PPRC1 PRCP PRDM1 PREPL PREX1 PRF1 PRIM1 PRIM2 PRIMPOL PRKAB1 PRKAB2 PRKCH PRKX PRLR PRPS1 PRPS2 PRR11 PRR3 PSAP PSAT1 PSMA4 PSMC3 PSMC3IP PSMC5 PSMD1 PSMD11 PSMD2 PSMG1 PSMG3 PSRC1 PSTPIP2 PTCHD4 PTK6 PTK7 PTMA PTPN14 PTPRF PTPRJ PTTG1 PXDN PXMP2 PXT1 PYCR3 PYHIN1 QPRT RAB36 RABIF RACGAP1 RAD18 RAD21 RAD51AP1 RAD51D RAD54L RADX RALGAPA2 RALGDS RANBP1 RANBP3L RANGAP1 RASAL1 RASSF3 RBBP7 RBBP8 RBL1 RBM38 RCCD1 RDH11 RECQL RECQL4 REEP2 REEP4 RETSAT REXO2 REXO5 RFC2 RFC3 RFC4 RFC5 RFK RFWD3 RGCC RGS1 RGS16 RGS2 RGS9 RHNO1 RHOB RIC1 RIMBP2 RIMS3 RINL RIOX1 RMI1 RMI2 RNASEH1 RNASEH2B RND3 RNF152 RNF19B RNF213 RNF44 ROR1 RPA2 RPA3 RPL22L1 RPL39L RPP25 RPS27L RPS6KA1 RRAD RRAGD RRM1 RRM2 RRM2B RRP36 RTKN2 RTL8A RTN4IP1 RUMY1 RUMY2 RUMY3 RUMY4 RUNX1 S1PR2 SAAL1 SACK1D SACK1H SAE1 SAMD1 SAMSN1 SANBR SAPCD2 SASS6 SCAMP5 SCML2 SCN2A SCRIB SCRT1 SDCBP SDF2L1 SDSL SECTM1 SEMA6A SENP1 SERF1B SERPINB10 SERPINI1 SESN1 SESN2 SESTD1 SFMBT1 SFR1 SGK3 SGO1 SGO2 SGSH SGTB SH2B2 SH3BP2 SH3TC1 SH3YL1 SHCBP1 SHMT1 SHPK SIDT1 SIDT2 SKA1 SKA2 SKA3 SKP2 SLA SLAMF1 SLAMF7 SLBP SLC12A4 SLC12A6 SLC15A4 SLC16A14 SLC16A6 SLC23A2 SLC25A5 SLC26A11 SLC27A2 SLC27A4 SLC2A4RG SLC2A5 SLC35B1 SLC3A2 SLC43A2 SLC48A1 SLC6A16 SLC6A4 SLC75A1 SLCO4A1 SLCO4C1 SLF1 SLFN12 SLFN12L SLFN13 SMAD9 SMARCA1 SMC1A SMC2 SMC3 SMC4 SMIM14 SMIM38 SNRNP25 SNRNP40 SNRPA SNRPD1 SNRPG SNX18 SNX29 SNX32 SOBP SOCS3 SORBS1 SPAG5 SPAG9 SPATA18 SPATA31H1 SPATA7 SPC24 SPC25 SPCS1 SPCS3 SPDL1 SPDYE18 SPIB SPOPL SRBD1 SREBF1 SRGAP2 SRGAP2B SRGAP3 SRGN SRRM1 SRSF7 SSRP1 SSX2IP ST3GAL3 ST3GAL5 STAG1 STAMBPL1 STARD10 STAT3 STIL STIP1 STK16 STMN1 STOX2 STRIP2 SULT1C2 SUPT16H SUV39H1 SVIP SYCP2 SYTL1 SYTL2 TACC3 TADA2A TAF15 TAF5 TAGAP TANC1 TANK TAP1 TBC1D2 TBC1D31 TBCCD1 TBCEL TBL1Y TBX2 TCF19 TCFL5 TCHP TCOF1 TCP11L2 TDP1 TDRD3 TEDC1 TEDC2 TEPSIN TERT TESK2 TEX19 TEX30 TGFBRAP1 THAP12 THEMIS TICRR TIMELESS TIPIN TJP2 TK1 TLN2 TLR3 TM7SF3 TMBIM1 TMEM106C TMEM109 TMEM120B TMEM127 TMEM191B TMEM191C TMEM214 TMEM273 TMEM43 TMEM63B TMEM67 TMEM68 TMEM94 TMPO TNFAIP3 TNFRSF10A TNFRSF10B TNFRSF10D TNFRSF13C TNFRSF14 TNFRSF8 TNFSF4 TNFSF9 TNS3 TOE1 TOM1L2 TONSL TOP2A TOPBP1 TP53I11 TP53I3 TP53INP1 TPCN2 TPM3 TPP1 TPPP TPST1 TPX2 TRA2B TRAF3IP3 TRAF4 TRAIP TRANK1 TREML2 TRIAP1 TRIB2 TRIM22 TRIM23 TRIM3 TRIM59 TRIM7 TRIM8 TRIP13 TRIP6 TRMT6 TRMT9B TRO TROAP TRPM4 TRPV2 TRPV3 TSC22D1 TSEN15 TSLIG3C TSNARE1 TSPAN11 TSPAN31 TSPO TSPYL2 TTC13 TTC7A TTC9 TTF2 TTK TTL TTYH3 TUBA1B TUBA1C TUBA4A TUBB TUBB4B TUBG1 TUBG2 TUBGCP3 TUBGCP5 TUFT1 TUSC2 TXNDC11 TYMS UBASH3B UBE2C UBE2J1 UBE2QL1 UBE2S UBE2T UBLCP1 UBR7 UHMK1 UHRF1 UNC13A UNG USHBP1 USP1 USP13 USP39 UST VAMP2 VANGL2 VARS1 VMP1 VPS13C VPS37D VPS9D1 VRK1 VSIR VWCE WDHD1 WDR19 WDR54 WDR59 WDR62 WDR76 WDR90 WEE1 WHRN WRAP73 WWOX XKR6 XPC XPO1 XRCC2 XRCC5 XRN1 YEATS4 YPEL2 YPEL3 YWHAH YWHAQ ZBED3 ZBTB14 ZBTB2 ZBTB20 ZBTB4 ZC3H12A ZC3H7A ZDHHC9 ZEB2 ZFAND2B ZFP41 ZFP92 ZFYVE1 ZGRF1 ZMAT3 ZNF215 ZNF273 ZNF337 ZNF367 ZNF385A ZNF44 ZNF441 ZNF442 ZNF443 ZNF469 ZNF519 ZNF524 ZNF530 ZNF561 ZNF563 ZNF627 ZNF654 ZNF658 ZNF669 ZNF682 ZNF684 ZNF763 ZNF79 ZNF92 ZNF93 ZNRD2 ZWILCH ZWINT

Column: mmc2.xls-Supplementary_File_1-gene_name
Genes (1448): AAGAB AARS1 ABCA1 ABCA10 ABCA12 ABCA5 ABCB8 ABCD3 ABHD11 ABHD4 ABHD5 ABTB2 ACER2 ACKR3 ACTA2 ACTL6A ACVR1B ADD2 ADGRA2 ADGRE5 ADGRG5 ADH6 ADM2 AEN AGRN AHNAK AKAP9 ALDH16A1 ALDH9A1 ALG8 ALMS1 ALOX5AP ALYREF ANAPC7 ANK1 ANKRA2 ANKRD29 ANKRD33B ANKRD37 ANLN ANO3 ANP32B ANP32E ANXA4 AP4B1 AP4M1 APAF1 APELA APLP1 APOBEC3B APOBEC3C APOL6 ARAP1 ARHGAP11A ARHGAP19 ARHGAP5 ARHGAP9 ARHGDIB ARHGEF39 ARHGEF6 ARL10 ARL13B ARL6IP5 ARMC9 ARPC5L ARRB2 ARRDC3 ASAH1 ASCC3 ASF1B ASH2L ASMTL ASPM ASTN2 ATAD2 ATAD3A ATAD5 ATAT1 ATG2A ATOSA ATP2A3 ATP2C2 ATP6V0D2 ATP6V1A ATP7A ATP7B ATP8B4 ATXN3 ATXN7L1 AUNIP AURKA AURKB AXL B3GNT2 B3GNT7 BACE2 BANF1 BARD1 BATF BAX BAZ1B BBC3 BBS2 BCAR1 BCAS4 BCL2 BCL2L12 BCLAF1P2 BCOR BFSP2 BHLHE22 BHLHE40 BICDL1 BIRC5 BLM BLNK BLVRB BORA BRCA1 BRCA2 BRI3BP BRICD5 BRIP1 BTBD19 BTBD9 BTG2 BTNL9 BUB1 BUB1B BUD13 C10orf90 C12orf75 C18orf54 C1QTNF1 C1orf198 C21orf58 C4orf46 C5AR1 C6orf136 C9orf40 CA13 CA14 CAB39L CABLES2 CABYR CACNA1A CACYBP CALCOCO1 CALHM1 CALHM2 CALM1 CAMK2A CAPN3 CAPN5 CARD14 CARMIL3 CASP10 CASP2 CASP8AP2 CBLB CBLN3 CBX1 CBX2 CCDC15 CCDC150 CCDC171 CCDC18 CCDC187 CCDC194 CCDC34 CCDC77 CCDC90B CCNA2 CCNB1 CCNB2 CCND1 CCNE1 CCNE2 CCNF CCNG1 CCNG2 CCNQ CCR1 CCR7 CCS CCSAP CCT6A CD226 CD244 CD274 CD40 CD48 CD55 CD6 CD70 CD80 CD82 CDC20 CDC25A CDC25B CDC25C CDC45 CDC50A CDC6 CDC7 CDCA2 CDCA3 CDCA5 CDCA7 CDCA8 CDK1 CDK11B CDK2 CDK2AP2 CDK5RAP2 CDKN1A CDKN2AIP CDKN2C CDKN3 CDR2 CDT1 CEACAM1 CELSR1 CEND1 CENPA CENPE CENPF CENPH CENPI CENPK CENPL CENPM CENPN CENPO CENPP CENPQ CENPU CENPW CENPX CEP128 CEP135 CEP152 CEP170B CEP41 CEP55 CEP63 CEP68 CEP72 CEP78 CEP85 CEP97 CERK CES2 CES4A CETP CFL1 CGN CHAC2 CHAF1A CHAF1B CHEK1 CHEK2 CHIC1 CHLSN CHST14 CHST2 CHTF18 CHUK CIMAP1C CIP2A CIT CITED2 CKAP2L CKS1B CKS2 CLBA1 CLCA2 CLEC7A CLGN CLN5 CLN8 CLSPN CNNM2 CNOT9 CNTRL COL24A1 COL4A5 COPS3 COQ2 COQ8A CORO1A COX16 CPAP CPEB4 CREBRF CRELD2 CSF1 CSNK1G1 CST3 CTCF CTIF CTNNAL1 CTPS1 CTSS CTTN CTXN1 CXCR3 CYP4F11 CYP4F12 CYP4F2 CYP4F3 CYTH3 CYTH4 DAB2IP DARS2 DBF4 DBF4B DCK DCLRE1B DCTPP1 DDB2 DDIAS DDR1 DDX11 DDX20 DDX39A DDX46 DDX5 DEK DENND6B DEPDC1 DEPDC1B DERA DGCR8 DHFR DHRS3 DIAPH1 DIAPH3 DLGAP5 DLL1 DMC1 DNA2 DNAH7 DNAI3 DNAJB11 DNAJC18 DNAJC9 DNMT1 DNMT3B DOCK10 DOCK4 DOCK6 DOK1 DOLPP1 DONSON DPH1 DQX1 DRAM1 DRAXIN DSC3 DSCC1 DSN1 DTL DTX4 DTYMK DUSP1 DUSP15 DUSP3 DUT DYNLL2 DYRK1B E2F1 E2F2 E2F8 EAF2 EBI3 EBP ECT2 EDA2R EEF2KMT EEIG1 EFNB1 EGLN2 EGR1 EIF4A3 EME1 EML6 ENDOD1 ENPP4 ENTREP2 EOMES EPAS1 EPB41L2 EPG5 EPHA10 EPN2 EPOP EPS8L2 ERCC6L ERI1 ERP29 ESCO2 ESPL1 ESR1 ESRRB ETS1 ETS2 EXO1 EXOG EXOSC8 EXOSC9 EZH2 F2RL3 F5 FAAP24 FABP5 FADS1 FADS3 FAIM FAM111A FAM111B FAM167A FAM185A FAM222A FAM78B FANCA FANCB FANCC FANCD2 FANCE FANCG FANCI FANCM FBXL13 FBXO2 FBXO22 FBXO27 FBXO32 FBXO4 FBXO43 FBXO44 FBXO5 FCGR2B FCMR FCRL4 FDXR FEN1 FEZ2 FGD2 FGD6 FH FHL2 FHOD1 FIG4 FIGNL1 FILIP1 FIRRM FLAD1 FLCN FMOD FNIP2 FOSL1 FOXM1 FOXN3 FRG1 FRMPD2 FUCA1 FUS FUT8 FXYD5 FZD1 GABBR2 GADD45A GALNT2 GAMT GARRE1 GASK1B GCA GCH1 GCLM GDF15 GDPD5 GEM GGCT GGH GGT1 GINS1 GINS2 GINS3 GINS4 GJA3 GJC1 GLA GM2A GMDS GMPPB GMPS GNB4 GNG2 GNPTAB GNRH1 GNS GOLIM4 GPATCH2L GPCPD1 GPR153 GPR183 GPR55 GPRIN1 GPSM1 GPSM2 GPX3 GRIN2C GRM5 GRN GSN GSTCD GTSE1 GUSB H1-0 H1-2 H2AC20 H2AC6 H2AX H2AZ1 H2AZ2 H2BC12 H2BC5 H2BC9 H4C9 HACD3 HASPIN HAT1 HAUS1 HAUS5 HAUS8 HBP1 HCK HDAC11 HELB HELLS HELZ HEMK1 HGH1 HHATL HHEX HIC1 HIRIP3 HJURP HLA-DOA HMBS HMGA1 HMGB1 HMGB2 HMGB3 HMGN5 HMGXB4 HMMR HMSD HNRNPA2B1 HNRNPAB HNRNPD HNRNPDL HNRNPUL2 HOMER2 HOXB9 HPRT1 HRAS HRH4 HROB HSDL2 HSP90AA1 HSPA4L HSPA8 HSPG2 HTATSF1 ICAM1 IDE IDH1 IDH2 IFI30 IFIH1 IFIT2 IGDCC4 IGSF3 IGSF9B IKBIP IKZF5 IL10RA IL16 IL22RA1 IL2RB IL7 ILDR2 ILF2 IMPA2 INCENP ING2 INPP4B INTU IQCB1 IQGAP3 ISCU ITGA1 ITGA3 ITGAE ITGAL ITGAM ITGB3BP ITGB7 ITPKC ITPR1 ITPRIPL2 IVNS1ABP JMY KATNA1 KCNC4 KCNJ3 KCNK12 KCP KCTD1 KCTD11 KDM5B KIF11 KIF14 KIF15 KIF18A KIF18B KIF20A KIF20B KIF21B KIF22 KIF23 KIF24 KIF2C KIF4A KIF5A KIFC1 KLHL24 KLHL30 KLHL4 KLHL6 KLK1 KLK2 KLLN KMT5A KNL1 KNOP1 KNSTRN KNTC1 KPNA2 KPNB1 KRT17 LAMP3 LAMP5 LATS2 LBR LCAT LCE1E LCE1F LCK LCN15 LDLRAD4 LGALS1 LGALS3 LGALS9 LGALS9B LGALS9C LGI4 LGMN LIF LIG1 LIN52 LIN54 LIN7A LIN9 LMBR1L LMNB1 LMO7 LMTK1 LNX1 LPAR5 LPIN3 LPP LRCH2 LRG1 LRP1 LRP8 LRPAP1 LRR1 LRRC20 LRRC59 LRRC8D LRRCC1 LRRFIP2 LSM3 LSM4 LSM5 LSP1 LTV1 LURAP1L LY9 LYAR LYSMD4 LYST MAB21L3 MACO1 MAD2L1 MAGED2 MAGOHB MAMDC4 MAN2B1 MANF MAP3K12 MAPRE3 MASTL MBNL2 MBTD1 MCM10 MCM2 MCM3 MCM4 MCM5 MCM6 MCM7 MCM8 MCM9 MCMBP MDC1 MDM2 MEIOC MELK METTL8 MEX3A MIB2 MICALL2 MIF4GD MIS12 MIS18A MIS18BP1 MKI67 MKNK2 MLH1 MLKL MMP11 MMS22L MND1 MOB3B MOSPD1 MPV17L2 MR1 MRPL11 MSH2 MSH5 MSH6 MSTO1 MT1X MTBP MTFR2 MTHFD1 MTHFD1L MTURN MUC2 MUC5AC MUTYH MVB12B MVP MXD1 MXI1 MYB MYBL1 MYBL2 MYC MYCL MYO19 MZB1 NAALADL2 NABP2 NADSYN1 NASP NATD1 NBPF1 NBPF3 NCAPD2 NCAPD3 NCAPG NCAPG2 NCAPH NCAPH2 NCKAP5L NCOA3 NCR2 NCR3LG1 NDC1 NDC80 NDFIP1 NDOR1 NDRG1 NECTIN4 NEDD4 NEIL3 NEK2 NEK6 NEMP1 NEMP2 NEXN NFAM1 NFAT5 NFKBIE NFYB NGFR NID1 NIF3L1 NIM1K NINL NIPAL3 NOD1 NOSTRIN NOTCH1 NPAS1 NPC1 NPM3 NQO1 NR1D1 NR2F1 NR2F2 NRG2 NRGN NRIP1 NRM NRXN3 NSD2 NSMCE4A NT5DC2 NTN1 NTPCR NUCB2 NUDC NUDT1 NUDT14 NUDT16 NUF2 NUP107 NUP35 NUP37 NUP50 NUP62CL NUP85 NUP93 NUSAP1 OAS1 ODF2 OGA OGDHL OIP5 OR2B6 ORAI3 ORC1 ORC6 OSBPL11 OSBPL1A OXCT1 P2RX7 PABIR2 PAK6 PAPLN PAQR4 PARP1 PARP10 PARP2 PARPBP PAXX PBK PCDHGA5 PCDHGB3 PCGF6 PCLAF PCLO PCNA PCNX1 PCNX2 PCYT2 PDCD1LG2 PDGFD PDIA3 PELI2 PFKM PFN1 PGAM5 PGAP1 PGD PGF PGP PHACTR1 PHF19 PHF5A PHGDH PHLDA3 PHLDB3 PHTF2 PIDD1 PIF1 PIGK PIK3IP1 PIK3R3 PIM2 PIMREG PIR PITHD1 PKIA PKMYT1 PKNOX1 PKP4 PLA1A PLAU PLCD3 PLCXD1 PLD3 PLD6 PLEKHA6 PLEKHA7 PLEKHB1 PLEKHG5 PLEKHH1 PLEKHO1 PLIN4 PLK1 PLK3 PLK4 PLP2 PLXNA1 PLXNA3 PLXNB2 PLXNB3 PLXNC1 PMAIP1 PNLIPRP3 POC1A PODXL POGLUT3 POLA1 POLA2 POLD1 POLD3 POLE POLE2 POLE3 POLH POLQ POLR3G POLR3K PORCN PPARA PPARGC1A PPDPF PPEF1 PPFIBP1 PPIH PPIL1 PPL PPM1D PPM1G PPME1 PPP1R18 PPP2R1B PPP2R3B PPRC1 PRCP PRDM1 PREPL PREX1 PRF1 PRIM1 PRIM2 PRIMPOL PRKAB1 PRKAB2 PRKCH PRKX PRLR PRPS1 PRPS2 PRR11 PRR3 PSAP PSAT1 PSMA4 PSMC3 PSMC3IP PSMC5 PSMD1 PSMD11 PSMD2 PSMG1 PSMG3 PSRC1 PSTPIP2 PTCHD4 PTK6 PTK7 PTMA PTPN14 PTPRF PTPRJ PTTG1 PXDN PXMP2 PXT1 PYCR3 PYHIN1 QPRT RAB36 RABIF RACGAP1 RAD18 RAD21 RAD51AP1 RAD51D RAD54L RADX RALGAPA2 RALGDS RANBP1 RANBP3L RANGAP1 RASAL1 RASSF3 RBBP7 RBBP8 RBL1 RBM38 RCCD1 RDH11 RECQL RECQL4 REEP2 REEP4 RETSAT REXO2 REXO5 RFC2 RFC3 RFC4 RFC5 RFK RFWD3 RGCC RGS1 RGS16 RGS2 RGS9 RHNO1 RHOB RIC1 RIMBP2 RIMS3 RINL RIOX1 RMI1 RMI2 RNASEH1 RNASEH2B RND3 RNF152 RNF19B RNF213 RNF44 ROR1 RPA2 RPA3 RPL22L1 RPL39L RPP25 RPS27L RPS6KA1 RRAD RRAGD RRM1 RRM2 RRM2B RRP36 RTKN2 RTL8A RTN4IP1 RUMY1 RUMY2 RUMY3 RUMY4 RUNX1 S1PR2 SAAL1 SACK1D SACK1H SAE1 SAMD1 SAMSN1 SANBR SAPCD2 SASS6 SCAMP5 SCML2 SCN2A SCRIB SCRT1 SDCBP SDF2L1 SDSL SECTM1 SEMA6A SENP1 SERF1B SERPINB10 SERPINI1 SESN1 SESN2 SESTD1 SFMBT1 SFR1 SGK3 SGO1 SGO2 SGSH SGTB SH2B2 SH3BP2 SH3TC1 SH3YL1 SHCBP1 SHMT1 SHPK SIDT1 SIDT2 SIGLEC5 SKA1 SKA2 SKA3 SKP2 SLA SLAMF1 SLAMF7 SLBP SLC12A4 SLC12A6 SLC15A4 SLC16A14 SLC16A6 SLC23A2 SLC25A5 SLC26A11 SLC27A2 SLC27A4 SLC2A4RG SLC2A5 SLC35B1 SLC3A2 SLC43A2 SLC48A1 SLC6A16 SLC6A4 SLC75A1 SLCO4A1 SLCO4C1 SLF1 SLFN12 SLFN12L SLFN13 SMAD9 SMARCA1 SMC1A SMC2 SMC3 SMC4 SMIM14 SNRNP25 SNRNP40 SNRPA SNRPD1 SNRPG SNX18 SNX29 SNX32 SOBP SOCS3 SORBS1 SPAG5 SPAG9 SPATA18 SPATA31H1 SPATA7 SPC24 SPC25 SPCS1 SPCS3 SPDL1 SPDYE18 SPIB SPOPL SRBD1 SREBF1 SRGAP2 SRGAP2B SRGAP3 SRGN SRRM1 SRSF7 SSRP1 SSX2IP ST3GAL3 ST3GAL5 STAG1 STAMBPL1 STARD10 STAT3 STIL STIP1 STK16 STMN1 STOX2 STRIP2 SULT1C2 SUPT16H SUV39H1 SVIP SYCP2 SYTL1 SYTL2 TACC3 TADA2A TAF15 TAF5 TAGAP TANC1 TANK TAP1 TBC1D2 TBC1D31 TBCCD1 TBCEL TBL1Y TBX2 TCF19 TCFL5 TCHP TCOF1 TCP11L2 TDP1 TDRD3 TEDC1 TEDC2 TEPSIN TERT TESK2 TEX19 TEX30 TGFBRAP1 THAP12 THEMIS TICRR TIMELESS TIPIN TJP2 TK1 TLN2 TLR3 TM7SF3 TMBIM1 TMC6 TMEM106C TMEM109 TMEM120B TMEM127 TMEM191B TMEM191C TMEM214 TMEM273 TMEM43 TMEM63B TMEM67 TMEM68 TMEM94 TMPO TNFAIP3 TNFRSF10A TNFRSF10B TNFRSF10D TNFRSF13C TNFRSF14 TNFRSF8 TNFSF4 TNFSF9 TNS3 TOE1 TOM1L2 TONSL TOP2A TOPBP1 TP53I11 TP53I3 TP53INP1 TPCN2 TPM3 TPP1 TPPP TPST1 TPX2 TRA2B TRAF3IP3 TRAF4 TRAIP TRANK1 TREML2 TRIAP1 TRIB2 TRIM22 TRIM23 TRIM3 TRIM59 TRIM7 TRIM8 TRIP13 TRIP6 TRMT6 TRMT9B TRO TROAP TRPM4 TRPV2 TRPV3 TSC22D1 TSEN15 TSLIG3C TSNARE1 TSPAN11 TSPAN31 TSPO TSPYL2 TTC13 TTC7A TTC9 TTF2 TTK TTL TTYH3 TUBA1B TUBA1C TUBA4A TUBB TUBB4B TUBG1 TUBG2 TUBGCP3 TUBGCP5 TUFT1 TUSC2 TXNDC11 TYMS UBASH3B UBE2C UBE2J1 UBE2QL1 UBE2S UBE2T UBLCP1 UBR7 UHMK1 UHRF1 UNC13A UNG USHBP1 USP1 USP13 USP39 UST VAMP2 VANGL2 VARS1 VMP1 VPS13C VPS37D VPS9D1 VRK1 VSIR VWCE WDHD1 WDR19 WDR54 WDR59 WDR62 WDR76 WDR90 WEE1 WHRN WRAP73 WWOX XKR6 XPC XPO1 XRCC2 XRCC5 XRN1 YEATS4 YPEL2 YPEL3 YWHAH YWHAQ ZBED3 ZBTB14 ZBTB2 ZBTB20 ZBTB4 ZC3H12A ZC3H7A ZDHHC9 ZEB2 ZFAND2B ZFP41 ZFP92 ZFYVE1 ZGRF1 ZMAT3 ZNF215 ZNF273 ZNF337 ZNF367 ZNF385A ZNF44 ZNF441 ZNF442 ZNF443 ZNF469 ZNF519 ZNF524 ZNF530 ZNF561 ZNF563 ZNF627 ZNF654 ZNF658 ZNF669 ZNF682 ZNF684 ZNF763 ZNF79 ZNF92 ZNF93 ZNRD2 ZWILCH ZWINT

Column: mmc3.xls-Supplementary_File_2-gene_id
Genes (588): ABCG1 ABTB1 ACAT1 ACHE ACTL6A ACYP1 ADAM8 ADARB2 ADGRB2 ADGRG1 ADM2 AHNAK AK6 ANKRD33B ANLN ANP32E ANXA1 ARHGAP11A ARHGAP19 ARHGAP31 ARHGEF39 ARPC1A ARSD ASB2 ASF1B ATAD2 ATP5PF AUNIP AURKA AURKB BANF1 BCAS1 BCL3 BIK BIRC5 BLM BMP2K BOLA3 BTG3 BTNL9 BUB1B BZW2 C12orf75 C15orf62 C18orf54 C3orf52 C9orf40 CACYBP CALCOCO1 CASZ1 CBLN3 CBX3 CC2D2B CCDC150 CCDC34 CCL3 CCL4 CCL4L2 CCNA2 CCNB1 CCNB2 CCR7 CD22 CD37 CD40 CD79A CD79B CD82 CD84 CDC20 CDC25C CDC45 CDC6 CDCA2 CDCA3 CDCA5 CDCA8 CDH1 CDK1 CDK2 CDKN3 CENPA CENPH CENPK CENPQ CENPU CENPW CENPX CEP15 CEP55 CFLAR CHAF1B CHEK1 CHEK2 CHL1 CIB1 CIP2A CKAP2L CKS1B CKS2 CLEC16A CLIP2 CNR2 COL1A1 COPRS CR1 CR2 CSE1L CSNK2B CSRNP3 CST7 CTSH CXCL10 CXCL9 CYP4F3 DBF4 DDIAS DEK DENND11 DEPDC1 DEPDC1B DEPP1 DGKI DIAPH3 DLGAP1 DLGAP5 DNA2 DONSON DRC3 DSCC1 DTYMK DUT DYRK1B E2F7 EBI3 EBNA1BP2 ECT2 EGR1 EGR2 EGR3 EIF1AY EIF3C ELL3 ELP5 EME1 ENDOD1 ENTREP2 ERCC6L ERH ERICH3 ESCO2 ETS1 ETV4 ETV5 EVC EVI2A EXO1 EXOSC8 EXOSC9 EZH2 FABP5 FANCC FANCD2 FANCI FBRS FBXO5 FCER2 FEN1 FGD2 FIRRM FLNB FMNL3 FOXM1 FRMD4A GALE GALNT6 GAR1 GAS6 GBP2 GBP4 GEM GGCT GGH GINS1 GINS3 GINS4 GIPR GLA GLDC GLYATL2 GNB4 GPER1 GPN3 GPR135 GPR155 GPR157 GPX3 GRM3 GTF2A2 GTSE1 GYPB H1-0 H2AC6 H2AX H2AZ1 H6PD HAUS8 HECTD4 HELZ2 HES1 HIGD1A HIP1 HJURP HMGB1 HMGB2 HMGB3 HMGN1 HMGN2 HMGN5 HMMR HNRNPA2B1 HNRNPAB HPDL HPRT1 HSPB1 HSPD1 HSPE1 ICAM1 IDUA IFI44L IFI6 IFIH1 IFT25 IKBKE IKZF3 IL10RA IL13RA1 IL15 IL16 IL6ST IL7 ILF2 IRF5 ITGA1 ITGAE ITGB3 ITPR2 JAK3 JPT1 KCNH2 KDM7A KIF11 KIF14 KIF15 KIF18B KIF20A KIF22 KIF23 KIF24 KIF2C KIF4A KIFC1 KIFC3 KLHL13 KLHL24 KLHL36 KLK1 KNL1 KNSTRN KPNA2 KREMEN2 LAMTOR5 LAX1 LEF1 LILRA4 LILRB1 LIN9 LINGO3 LMNB1 LRG1 LRR1 LRRC42 LRRC56 LRRCC1 LSM3 LSM5 LSS LYAR LYST MAD2L1 MAFF MAGOH MAGOHB MANF MAP3K8 MBD5 MCM10 MEIOSIN MELK MGLL MICAL3 MIS18A MKNK2 MND1 MRPL11 MRPL27 MRPL51 MRPL55 MRPS7 MS4A14 MS4A7 MTFR2 MTHFR MTLN MVP MYBL1 MYL12B MYO16 MYO1C NAALAD2 NAB2 NAMPT NASP NATD1 NAV1 NAV2 NCAPG NCAPG2 NCAPH NCF2 NCKAP5L NCR2 NDC1 NDC80 NEIL3 NEK2 NEK8 NFAM1 NHSL1 NIBAN3 NIPAL2 NME1 NOL4L NOP10 NPM3 NR2F1 NRG2 NRGN NRXN3 NT5DC2 NTNG2 NUCB2 NUDT1 NUDT15 NUF2 NUP37 NUP85 NUSAP1 ODC1 OR2B6 ORC6 OTP OXCT1 PAG1 PAH PAK1IP1 PARP2 PBK PBXIP1 PCDHGB3 PCLAF PCNA PDCD1LG2 PDE5A PDSS1 PFDN6 PGK1 PHF19 PHF5A PHGDH PHOSPHO1 PIF1 PIK3CD PIK3IP1 PILRA PIM2 PINK1 PLCH2 PLK1 PLK4 PLS3 POC1A POLA2 POLB POLE3 POLQ POLR2F POLR2L POLR3K PORCN POU2AF1 POU2F2 PPARA PPEF1 PPIH PPM1L PPP1R9B PRDX1 PRIM2 PRLR PRR18 PRRT3 PRTFDC1 PSAT1 PSMC3IP PSME2 PSMG1 PSMG3 PTGS1 PTK7 PTTG1 RAB29 RAB37 RACGAP1 RAD51AP1 RAD51C RAD54L RALGPS1 RANBP1 RASSF4 RECQL4 RELB REXO5 RFC3 RFC4 RFC5 RGS2 RHBDL3 RHNO1 RIMBP2 RIPOR2 RPA3 RPL26L1 RRM1 RRM2 RTL3 RUFY4 RUMY1 RUMY2 RUMY3 RUMY4 RXRA S100A10 SACK1D SAE1 SASH3 SBDS SCML2 SDC3 SEC61G SELENOK SEMA6A SERPIND1 SGCA SGPP2 SH2D2A SH2D5 SH3PXD2A SH3TC1 SHCBP1 SIDT2 SKA1 SKA3 SLA SLBP SLC14A1 SLC22A23 SLC24A4 SLC26A1 SLC35E2B SLC45A3 SLC6A16 SMC2 SMCO4 SNRPB SNRPC SNRPD1 SNRPD3 SNRPG SNX11 SNX29 SOD1 SPAG5 SPC24 SPC25 SPDL1 SREBF1 SRI SRM STARD10 STK39 STMN1 SUB1 SUV39H1 SYNE2 SYNE3 SYNM SYNPO TACC3 TAPBP TCF19 TCF7 TCP11L2 TEDC2 TEX30 THEMIS2 TIMM21 TJP2 TK1 TLR1 TLR3 TLR6 TM7SF2 TMA7 TMEM106C TMEM14B TMOD1 TMPO TMPPE TNF TNFAIP3 TNFRSF13C TOP2A TP53I3 TP53INP1 TP63 TPRKB TPX2 TRAIP TRANK1 TREML2 TRIP13 TROAP TRRAP TSFM TSPAN11 TSPYL2 TTC21A TTN TUBA1B TUBA1C TUBA4A TUBB TUBB4B TUBG1 TXN TXNDC17 TYMS UBE2C UBE2T UNC119 UQCRQ USP1 UTP11 VCAM1 VMAC VMP1 VRK1 WARS1 WDFY4 WDR62 WHRN WSB2 XAF1 XCL1 YPEL3 YWHAH ZBTB20 ZCWPW1 ZFHX2 ZNF367 ZNF425 ZNF446 ZNF469 ZNF81 ZNRD2 ZWILCH ZWINT
